Source: Rummagene, which extracts columns of genes from supplementary tables. Genes are given as human symbols even where the study used another organism, and not in the table's order.

Genes (1716): FXYD7 MYF5 EVX1 SPHKAP CACNG8 ATP1B4 ZNF560 AQP2 KIRREL3 MYL10 NKX2-2 TMEM114 RBFOX1 SMPX PABPC1L2A GJD4 HSPA6 WNT10B TBXT CCNA1 DDN TGFBR3L PCLAF AICDA RTBDN DYNC1I1 PPP4R4 MYH3 TTYH1 PHOX2A NOG ENC1 NR0B1 SLC1A3 ALK GLYATL3 GALNT5 HOXC12 ADGRA1 GRIK2 HORMAD1 PCDHGA3 DTNA FOXG1 ZNF723 CACNA1I TXLNB CAMK2A TEX15 MAGEB3 DLL3 COX6A2 ITGA8 GRM7 ACBD7 RAPSN SACK1D PCDHGA7 ASB18 PIMREG ISL2 KLK6 MAGEC2 DMBT1 PRSS33 PRRX1 GRIK1 MINAR2 EYA1 ST6GALNAC5 BARX1 SLCO1B3 ZNF729 WNT1 ALX3 SLC17A6 MUC5B HHATL PLPPR4 GDAP1L1 MAGEA4 ELAPOR1 MAB21L1 DUSP4 GABRG1 TWIST1 CLXN IAPP HTR1F HS3ST2 NRXN1 CASQ2 NODAL ANKFN1 FGF19 H2BC9 SLC26A3 P2RY12 MN1 CRYBA4 PAX5 PAX7 MKRN3 FZD7 KDM5D SCARA5 DMRT3 PCDHB2 KREMEN2 SLC6A11 SULT1E1 COL2A1 WNK2 WNT2 NR5A1 TENM2 ZNF727 AFF3 MUC7 SCG2 ZNF728 TFF2 STAT4 PTGDR2 PTCHD4 ACSM4 ACAN OTOG EMID1 KRT3 HMMR ST8SIA3 TDRD15 SOX8 MYF6 GUCA1A TBX1 PRSS21 MYOZ1 TNNI2 BPIFB2 MUC16 RSPO1 NPW TTC6 CACNG1 DES TNNT1 TNFRSF9 OBP2A F5 CLCNKA SERPIND1 SPTA1 PFN3 DMRTC2 MUC12 STXBP5L AGTR2 ISX NKX2-3 C1orf105 AMHR2 SNTG2 BHLHE23 TNFSF18 TNNI1 HASPIN MYL4 HMGA2 EEF1A2 TCN1 ACTN3 EPHA5 CHGA LMX1B KCNJ6 RIPPLY2 SERTM1 PSD2 CITED1 TMEFF1 CTNNA2 SIGLEC12 STRIT1 NANOGNB CSN1S1 BMPER ASPM GFRA3 RBM46 TMEM190 HEPACAM SLC27A6 KIFC1 ALPI RCVRN PGA5 RPS10-NUDT3 PENK DMRT1 STRA6 NPTX1 H3Y2 GSTM1 CILP2 FBXO40 CXCL6 DBX1 GPA33 MUCL1 GAS2 PBK LRRTM3 ERCC6L SACK1A SDR9C7 AMPD1 GRIN2A UCN3 MYOM1 MAGEB17 FABP7 SOX1 ZNF648 CHRNB2 OTOP1 CSH1 PTPRN MAG LHFPL1 ELAVL4 CACNA1E TMSB15A PTGDS KIF1A CHIT1 FABP2 PNLDC1 ANKLE1 STOML3 CACNA1G SYT10 HES2 ADIPOQ PNPLA5 AFF2 SBK2 SLITRK1 B3GAT1 ADAM2 DNAJC5G C11orf87 NMBR DCX SLC35F4 SPATS1 TACC3 ANKRD1 TMEM100 ADD2 MMP26 HTR1E ACTL6B LINGO1 TLCD3B TRIM71 WNT5B CENPA SSTR4 NBPF6 LMOD3 RFX4 MYH7 DSCAM CHAT UNC5C GCSAM NEUROD2 RNF175 HCN1 ABCC8 MYL1 STEAP1 CCL15 DLX6 MYH4 CELF2 MAGEA11 ZSCAN10 RHBDL3 DHRS9 BEST3 HGF LGI1 HES5 BNIP5 KRTAP4-1 SLITRK3 KIF2C LMX1A CILP ZNF804A IFNA6 CALN1 ERICH3 LRFN5 KIF19 TCERG1L SOX14 RGS7 GLDN MGAT5B ST8SIA4 HAND2 PRND SP7 DCDC2C APBA2 HTR2A MND1 GJB2 TBX4 DRAXIN LRRC7 MYBPC1 OTX1 GPR158 DEPDC1 LEFTY2 TEKT4 ELSPBP1 MAGEA9B ART3 OPRK1 CNMD OR7C1 GP6 LY6G6F-LY6G6D LRRC14B OR2B6 MAGEA2 FOXL2NB RXFP2 C10orf71 UNC5A ALKAL2 FNDC1 MARCHF11 PRAME NLGN4Y TMEM196 GRIA1 SPINK5 KCNA1 SPC24 LRTM1 NPIPA7 NHLH1 TRIM48 NEIL3 PAX1 HAND1 RUMY2 PLA2G2A LRRTM2 STMN2 NEK2 FRMD1 MB H2BC7 SLC8A3 CPS1 HEY1 FRMPD3 GATA4 PON1 CDCA7 CT45A5 ENPP6 KRTDAP CCIN OTOGL RSPO2 CELA3A ST8SIA1 CLDN6 EDN3 CKM ARHGAP36 TMEM132B PAX9 TF CA9 NKAIN2 GRID2 SPRR2E VSTM2B MAGEA6 HSPA1A ATP1A3 TTC24 TEX11 SEPTIN14 SYNPR DMBX1 AMBN SLC38A8 TCEAL5 MYOM3 CHRND MMP16 PRAMEF2 CNTNAP4 CADM2 KERA SEZ6L FAIM2 CASQ1 CLSPN CKS2 HTR6 MARCO STC2 AMH LMOD2 PLP1 CAVIN4 NPTX2 HBQ1 GRIA2 BIRC5 OLFM3 FOXN4 MPC1L FOXB1 ZIC2 H2BW2 B3GALT2 AKR1B10 LEFTY1 DLGAP5 APOA1 KCNC1 STEAP1B LRP4 WDR87 DPYSL4 RBM20 SEPTIN3 MYB ONECUT2 PCDH8 FITM1 LGR5 CLVS2 FRMD5 UNC79 GSX1 ANKRD34C PRL SP6 PRSS2 BPIFA2 BSND CRYBB1 DPT SSTR3 HMSD KCNK17 ZNF732 USH1G SOX11 POU6F2 ADCYAP1R1 LRRC30 VASH2 MAGEB1 CACNG5 LGALS14 XIRP1 RASD2 KCNB2 CST5 CPA4 MTCL3 RXFP4 CRACD NTN5 RYR1 CIDEC OTX2 CRABP2 FABP6 UBE2C BTN1A1 GRIN1 CAMK2N2 HMOX1 SPIC PDX1 MYL11 KCNC2 IGDCC4 NEUROG2 SYT4 XKR5 LINGO3 SLC22A31 KCNT1 WDR49 CSF3 GUCY2F EPYC RORB PLD5 GRIN2C UNC45B ATP2A1 SVOP PRRT4 ACTA1 GRIA3 RNF17 TTK TMEM215 CALML5 NCAM1 HDC CA1 SHISA8 SFTPB MYEOV GAL3ST2 DISP3 TMEM151B FOXD3 MMP9 MC5R SLC9A4 IBSP MFAP5 RYR2 GAD2 TPX2 BARHL1 NME8 SKA1 EXO1 ADAM18 SPAG11B NLRP7 SLC12A5 DLK1 NRG3 PRM1 CACNA1S BPIFB4 ACTC1 MYO18B ST18 ASCL1 ITPRID1 SIX3 LRRC15 OSR1 DPP6 CCK DMRTB1 DIPK1C IL10 DYNAP LEMD1 H2AC25 INA PRRX2 ST6GAL2 NXPH1 SKOR2 TRIM63 PITX2 PCSK1 SIGLEC8 NTRK1 ARX APLP1 GPR37 NKX2-5 LHX8 ARID3C CENPE SEZ6 EYA2 SSX1 HTR3A EMILIN3 FGF14 WNT3A NELL2 TNNC1 CLPSL1 H1-5 GLT1D1 ADAM11 SLC1A2 EBF3 TEX26 ASIP CACNG2 NDNF CSAG3 DBX2 SLC13A5 SELENOV PCDH18 CHRNG TRPM8 AMER3 CNTN2 HS3ST3A1 CSMD3 PCDHGB4 CDX2 STMN4 ZNF479 FAM181A PPP1R17 PCDHA11 KCND2 UCP1 SDS PLIN1 ZMAT4 FGF8 APELA CACNG4 B4GALNT4 NMRK2 LYPD1 FFAR1 FDCSP MYO16 UMOD BMP7 SGCA CYP2A7 FOXD4L3 GABRG2 IL36G E2F8 CRYGD BCHE S100A7 KIF14 CYTL1 SCN7A CYP19A1 OR51E2 ADGRG7 CDH7 COLEC11 TNMD PRPH KIF18B PCDHGA1 ADAMTS20 TPBGL GNG13 SIX2 RD3 SOX3 APOC1 PTPRT DCHS2 GJB6 RPH3A GPR151 PYGM CRABP1 SLC18A3 POU3F2 SYCE1 NTMT2 THBS4 PRR27 CRYGC GRIA4 MYMX FANCI DRD2 PTCHD1 TMPRSS15 TBX22 KIF15 FBLN7 ZFR2 RHOXF1 MYCN SUSD5 HOXB1 IP6K3 ADGB RXRG SALL4 PRMT8 RUMY4 VSTM2A CPA2 SCX CFHR1 IL1RAPL2 TMEFF2 ABCB4 GLP1R MGAM STRC SOST HAMP MYLK2 CDC25C COL22A1 SKOR1 SNAP91 GLB1L3 MYPN KIF21B DEFA5 LRRN1 CPXM1 ANGPTL6 DKK1 GJA8 TRDN TAC3 PEX5L CCL18 NCAPH CPNE7 DEFB126 DRD5 BRCA2 MRLN PCDHA2 RNASE10 DCLK3 H2AC17 SCRT1 DLX2 CELF3 KIF4A RGS13 ATP1A2 GREB1 KCNE5 UNC93A ZIC1 COL9A1 DPF1 MAP1LC3C KCNH8 ZNF536 IL1RAPL1 LGR6 NAV3 TCF24 SHISAL2B GBX2 EN1 SEMA3E FSTL5 GNLY MTUS2 SGCD ORC6 PRSS12 CTNND2 OR2C3 MLIP FOXD1 GCG SHOX2 SLCO1C1 HMCN1 FZD9 ARL9 GPR174 FZD10 PRDM13 PPP1R3G NPFFR2 FAM133A FOXB2 CYP26A1 PCDHGA11 FBN2 TRIM58 TGM5 NMNAT2 CD1D CT45A1 MYL2 DPYSL5 TGFB2 ALKAL1 PDZD7 DIO3 KLRB1 DGKK POSTN IGFN1 NMU APOA2 PPP2R2C CADPS KRT1 SYT14 SNCB SYT5 MYH13 SCGN MMD2 LBX1 ADAMTS19 BAAT HJV GPR83 APLN SYT6 CYP27C1 NPY KCNG1 GRM4 SIX1 YIPF7 EVX2 SLN POLQ ZNF679 SORCS1 TRH PADI3 NOX3 TMEM179 EN2 CDH15 FOXM1 EIF1AY TECRL KCNN1 DDIAS CDK5R1 COL11A2 TMEM40 PCDHGA5 DNAJC5B JPH1 KLK5 TRIM54 TTN PCDHA8 NPHS1 RUMY3 CHRNA4 TRIM64 KCNQ2 KRT222 CXCR4 TAFA3 PRODH2 P2RX3 PPY KLK7 CDC25A GALNT13 MAB21L2 KRT5 NEB IFI6 RCOR2 CSH2 ESPL1 DLX1 TTC29 RGSL1 C2CD4A PCOLCE2 ANHX CYP4F2 CDKN3 RIMS4 SLCO1A2 PLPPR3 CLRN1 SPRR2F BRINP2 FBN3 CCNB2 TMEM271 XKR7 IQSEC3 AIPL1 ELOVL4 PCDH19 TNNC2 E2F7 GDNF MIA KCNF1 ST6GALNAC1 ANK1 EDA2R TMEM132D CPLX2 IRS4 CR1 PRSS1 GPR26 ROBO2 HSPB3 FMO1 KRTAP17-1 HOXB13 HS3ST4 KRT85 CLC C10orf105 PWWP3B NPHS2 GFAP ADRA1D ASTN1 MAEL PKMYT1 SRL JSRP1 LRRC3B MEX3B RGS4 OR14I1 BUB1 VAX2 TMEM200C TAS2R38 LHFPL4 PDIA2 HAS2 SHISA7 TMEM63C PRAC1 GABRA3 EPHA3 ZNF695 KCNH5 TNFAIP6 COL10A1 HCN4 CIBAR2 PLPPR5 LINGO2 IL19 FATE1 LY6H BTBD17 SMYD1 MSTN CENPF HOXC11 SCN1A CCDC177 MYBPHL CLEC18B SP9 RTL1 NGFR GPR142 SLC30A8 NKAIN3 KRT28 PCDH15 C2orf80 TMC3 TP63 ACRV1 UBE2T AFP OTOS OGN PEG10 NDST3 FOXD4L1 SLC30A3 NPAS4 GJA3 TPO SCRT2 SLITRK6 USP9Y DDX3Y MAFB TMEM145 UGT2B4 GPHA2 FXYD4 FABP4 DSC3 SFTPA2 ANKRD34B ASB10 ZNF716 SALL3 KCNK12 GNGT1 DAPL1 KCNK2 MCM10 KIF20A AGXT LIM2 TRPM5 CHST1 SP5 PRKCG LIN28A CDH20 MMP13 COL17A1 RSPO3 CTAG1A MCHR1 PROKR1 TMEM255A ARHGDIG KLF14 CCL25 MYH2 KNG1 OLIG2 OIT3 GABRG3 KCNA5 PRR32 CNTF FGF3 ZNF750 PITX3 MEOX1 SERPINB4 TSHR MEOX2 GSG1L CALB2 LRTM2 SPOCK3 TICRR KCNB1 CFHR3 COCH PTPRR GPC2 TSGA10IP MYMK NEUROD4 GPR55 DRGX PI15 NRSN1 FOXD2 SCGB1A1 PMFBP1 KLHL31 PLA2G2D TLX3 LRRN3 CCDC141 SERTM2 SEMA3A PIWIL3 KRT35 AURKB KIRREL2 CDH12 CA14 SRPK3 NCAPG ZDHHC22 ADCY2 RPS4Y1 C14orf39 FOXF2 EGFLAM MYT1L VSX2 TMEM130 WT1 INSL6 WSCD2 H2BW1 OR51E1 TP53TG3 MAGEB2 SLAMF9 CACNG6 RIMS2 PLAC1 COL3A1 F2RL2 MC4R HS3ST5 MUC2 PCDHGB2 IRX4 TERT KLHL38 IL24 TMEM132C MYH6 CSAG1 UNC80 NECAB2 BRIP1 CDH10 NKAIN1 CHRM2 DEPDC1B ELAVL3 OLIG3 ETV4 C1QTNF12 POU4F2 ADGRB2 OTP SLC8A2 IFNL4 C1orf94 DAND5 RAB3C SRD5A2 CDC45 CHP2 MMP12 REEP2 CNIH2 PRRG3 AMER2 COLGALT2 DCSTAMP MKI67 PTPRZ1 BACH2 STAR SLC7A14 CCER2 GPRIN1 IGSF1 TOP2A BTNL8 SLC1A6 IGF2BP1 KHDC1L TWIST2 TRIM49 PDPN B3GNT7 PHOX2B NALCN NDST4 GHRL VWC2 PCYT1B HRK CCDC194 P2RX5 SSTR1 MYBL2 CNTNAP2 CD5L KLK8 MANSC4 SYNPO2L CALML3 CCDC150 ASB4 CXCL11 PCDHGC4 ATOH7 NKX2-1 DUSP29 KIF11 KCNK10 LRRC38 DLEU7 BHLHE22 C20orf203 CDCA2 NEUROD6 SPINK8 HBB PRDM12 ASIC4 CXCL13 SMTNL1 MAGEC1 IL17B GAP43 CLEC18C GABRA5 OBP2B ZNF385C CLGN DAB1 SYNGR4 MYBPH KCNQ5 VIT NHLH2 ANKRD30BL PAEP SMOC1 DPPA2 CRB2 CCNA2 ARHGAP20 COL1A1 COL11A1 SPSB4 ADCY8 APOL5 FGF10 APCS SLC7A11 IL37 CENPW TROAP TEKT1 SYCP1 LPAR3 NSG1 SPAG11A MYBPC2 NEUROD1 SGCG MYO3A SFRP5 POU2AF1 KMO FBP2 ELOVL2 SFRP2 SHD PTTG1 ALX4 CACNG7 SH2D4B CA7 KCNH2 SCG5 STAC3 SCN5A SKA3 IGDCC3 SLC6A3 CENPVL3 NETO1 NTN1 ZFY GRIN3A SLCO6A1 MEGF10 FGF5 CUX2 ADPRHL1 KRT4 PDCL2 ERVV-2 ANKRD63 ELAVL2 CDCA8 NUSAP1 BTNL2 DCC FNDC7 HRH3 CLEC18A TNN PPDPFL OTOR SERPINA12 TLX1 ZNF730 SLC32A1 HTR2C BMP5 SHISAL1 LIN28B FAM78B CRHR1 FMO3 CADM3 CALML6 CACNA1B LRRTM1 CLIC5 TRIM72 WFDC13 KRT75 SOHLH2 CRH AKR1B15 SPINK6 GALP SCGB3A2 GDA LDB3 PCDHA1 NWD2 IL20RA LCN9 KRT31 FFAR3 INSM1 UNC13A PCDH11X SCG3 BEX1 ZIC5 CLPS LRAT NEUROG3 FAM163A GABRD IL17RD IGLON5 ADAMDEC1 PRLHR TRIM43B RPRML RIT2 SCD ASB11 TCEAL6 ODAD2 OPRD1 LEUTX PAQR9 FAT3 FOXI3 GPR19 CALCB CYP4F22 SFRP4 TBX18 RGR BIRC7 PIF1 NXPH2 KIF18A ST8SIA2 ZIC4 SLCO5A1 CBLN1 HOXC13 XIRP2 ALPG KRT16 PNCK VGLL2 C1QTNF9B RRM2 BUB1B SERPINB7 CHI3L1 POPDC3 PTPRQ CCKAR KLHL41 CHRNA1 CHRNA9 CAMKV PAX3 CNPY1 TRIM36 BLM NKX2-8 GCK GAS1 LHX3 ADAMTS14 CDC20 KHDRBS2 OR2L13 PTPRO FGF4 CNTN5 CCDC190 RAB39A UBL4B LHX2 ADH1A SV2C MYOT TGM3 HS3ST3B1 NSG2 ASB5 PLK1 CTAG1B SLC2A7 B3GALT1 TMEM178B MELK SLC16A1 FOXR2 TRIM49B TLX2 TNR PCDH10 OSTN GC TNFSF11 CFC1 WIF1 ANKRD18B MYH8 ETV5 ESCO2 SST DTL CNKSR2 TP73 HOXD12 RBM24 MORC1 SPACA3 NKX6-1 OTOA C3orf70 GBX1 NNAT TMC2 NEUROG1 PAK5 RTP5 GDF6 APC2 FGG CKAP2L H3C8 SHANK1 IGF2BP3 FOXA1 MGAM2 LY6G6D PRSS56 GRIK3 GPR50 KRT25 JPH3 EBF2 TRIM67 LCN1 VEGFD TMEM132E PAPPA2 NDC80 DKK2 ZCCHC12 DACH1 TENM4 HBE1 CPNE4 EFNA2 GABRR1 SBSN SHISA2 ABCC12 HTR7 SLC6A5 NKX6-3 PTCRA GFRA1 SIX6 PPP1R3A IGFBPL1 CST2 ARHGAP11A MYL7 DPP10 DHRS7C AGBL1 LOX NRN1 KLK2 TMEM52 MRGPRX3 FGF17 SLC6A15 GFY GRIN2B PRKAG3 TRIM49C NUDT11 PITX1 TNNT2 MAGEA9 REG1A TACR3 MGAT4C H2BC14 CHST8 C1QL4 CARTPT CNR1 MARCHF4 ADGRG2 PEBP4 IQGAP3 ACTN2 SERPINB2 SGO1 CSRP3 PPP1R27 CAV3 CD22 GABRB2 MAD2L1 CRTAC1 GLRA3 HECW1 SOX21 CELSR3 H2BC26 MAGEA3 APOBEC2 NXPH4 ZNF521 CT83 CDH8 GABBR2 KLHDC8A MAGEA10 MSX2 E2F2 SPATA31C2 TMEM238L CDKN2A RSPO4 ANO4 MDGA2 NCAN CFAP77 ACTL8 CTNNA3 LRFN2 MYADML2 CRYGN ECEL1 FBLN2 CFAP107 FAM135B C1QL1 SLIT1 GLRA2 FRRS1L CDCA5 KDM2B ISM1 PRAMEF12 SLC7A3 GABRB1 GALNTL6 FOXD4 TNNI3 PDYN CDH24 UHRF1 CD19 VCX COL19A1 NGB SPAG6 LAMP5 LBX2 CA3 CTCFL METTL21C LHCGR PRTN3 MLC1 ADCYAP1 BCAN HHIPL2 LCNL1 SLC15A1 CT45A10 ZIC3 SLITRK2 RFX6 PTGES3L GOLGA7B BNC1 PCSK2 FOXE3 AQP12B FEV RGMA LHX9 SPATA31C1 MUSK ENO3 SOX2 NRAP VAX1 HES7 CXXC4 CSAG2 SCN2B SORCS3 RHOH FLNC TBX15 TNP2 IGSF23 SPDEF NKX3-2 GJD2 CCL19 MEST CDK5R2 FNDC5 UTY COL6A6 LHX5 GABRA1 VSTM2L FOXL2 HOXA13 ANKRD30B KCNT2 MYOG NSD2 APOBEC3H PCDHB8 KANK4 CPA6 KCNG3 CDH2 C5orf46 CTXN3 FGF20 BEND4 PRAC2 MKX SLC35F1 UGT2A1 BTNL3 FSD2 ZNF280A NUF2 CLEC4M KLHL40 MYOD1 ARPP21 FOXI2 POU4F1 SMR3B TBX5 CNTFR OSBPL6 PIWIL2 RIMS1 SFTPA1 HOXD13 BMP3 TCF23 ILDR2 SP8 TRIM43 JAKMIP2 NPY2R ATCAY B3GAT2 HJURP ORC1 ANLN EPHA8 CNTNAP5 TNNT3 LUZP2 PCDHGB1 MAGEA12 REN IGF2 WNT6 VGF CEACAM16 IGSF21 CEP55 SLC7A10 WNT16 KLHL1 MAPK8IP2 IGSF9 PLA2G4D H3Y1 MEX3A HK2 COL6A5 NEU4 GDF10 C8orf89 GTSE1 ISL1 MPPED1 TP53TG3D PNLIP MYOZ2
Column: mmc3.xlsx-log2FC-SYMBOL
Caption: Table S2. Scaled Log2 fold expression changes and WTGPCs of TARGET-WT patients, related to Figure 3

Paper: PMC8452534
